Paper: PMC7506549 (part 2 of 4)
Gene lists read by software from the paper's tables and supplementary files (Rummagene). Names were converted to human gene symbols, whatever the organism studied; row order is not kept.

Column: 41598_2020_72730_MOESM12_ESM.xlsx-2j-Unnamed_2
Caption: Suppl. File 2
Genes (156): GLI3 ZNF536 NPTN HNF4A TAF12 AUTS2 ALPK2 UCN3 PLEKHG4B PROK1 HADH INPP5F STARD13 ZAP70 FGF14 DAG1 WNT3 PMEPA1 MET RHBDF2 DUSP2 ADAM8 CREB1 RGL2 HNF1B LEFTY2 CARD9 SHANK2 NTN1 SHB PDGFC TRAF4 SIGIRR NKD1 DLG1 SSH1 TSPAN15 ERBIN SRGAP3 VPS25 ACTN4 NUAK1 TP63 MCF2L2 NMT2 CELF4 CD160 KALRN FGD3 CYTH1 HECW1 CTNNBIP1 TRIM15 APBA2 CAPN1 MYADM GATA2 SOX11 RGS6 EGF PECAM1 ATF6B PCSK6 CPLX4 PRKAR1B DOT1L APP DCDC2 ARHGEF3 TIAM2 EPHB2 CACNA1C SHANK1 SH2B3 CYTH3 C1QTNF3 SIPA1L3 EYA2 BCL2 SORL1 WWC2 LYPD1 PTPRS VNN1 P2RX7 NRG2 MT3 NOD2 EYA4 GNAI1 PDE10A PEX5L RYR3 CRY2 NRG1 TRIM40 PAK2 SLC8A3 SNAP25 FAM107A RAPGEF4 RASA3 ICA1 ROBO2 FLOT1 WDR59 RALGPS1 GRIK4 FARP1 GNA12 TCF7L2 MTOR MAP1B TRDN ARHGAP9 MAML2 PRDM11 GRID1 CHRNB4 MACF1 SORBS3 CTH BNIP3 FAM53B NOTCH1 LYNX1 ENG RSPO2 CHD7 DGKB CCL8 LBH FOXP1 CACNA1D ADRA1A LGR6 PCSK9 ARHGAP15 CTNND2 JSRP1 UBASH3B FBXL2 AJUBA PKD2 LRFN2 DGKI PIK3CD TNR NLK FGD6 SEMA4C EFNA5 GNG7 ARHGAP17 GPX1 PRKN

Column: 41598_2020_72730_MOESM13_ESM.xlsx-3b-Unnamed_2
Caption: Suppl. File 3
Genes (1042): DUS2 SIK2 LAMA3 SHANK2 EPG5 WNT5A MANF PPAN CHMP4B SMAD2 PROX1 CA10 ZBTB46 SLC35D4 TRIM71 STARD13 FAM114A1 CMYA5 PRDM16 SEMA3C MISP DOCK8 GOLGA1 TNFSF10 OR8B4 NECTIN4 ALPK3 RBFOX2 EIF2AK4 SLC9A3 RAB21 ARFGEF3 ETV6 CYP1B1 NME7 KCNK3 ERV3-1 FGF12 IKBKB ALPK2 COMP RMND1 SLC4A8 DYRK2 UBXN7 NR3C1 ACLY FLI1 ANAPC11 FLNC SEC14L3 SACK1A ANK1 GLIS3 KIZ TES SUSD6 SLC12A1 CPN1 C6orf132 SNAP25 DST GPRC5C CHODL CSDC2 RMI1 FAP ZMAT5 ATXN10 PRAMEF1 OR8B2 ZFAND3 NADSYN1 SCHIP1 TYR DCPS SLC14A2 IL16 FAT1 GASK1A PRKG1 BTBD9 TTLL5 RP1 EMP2 ANKH OSR1 DUSP6 SELPLG RAI14 ANO2 CATSPERT GABBR2 GATA6 SIDT1 ASIC2 CPXM2 FAM171A1 KCNQ1 SYNC ARHGAP33 CDH13 RGS22 WDR49 NTM KMT2E LIPC CDK14 AFAP1L2 MPP4 FMNL3 AFAP1L1 LRRC27 B4GALNT2 MTSS1 CRCP PFKP CLASP1 TCF12 HTR4 CMIP PTK2 TCF4 PEX5L ERICH1 THSD7A CLN8 STK10 PDE7B MEIS1 STAT5B GOLPH3 TG PRRT3 STXBP6 LSAMP CLEC16A USP35 ABCC1 FAM169A MCOLN3 ANKS1B GREM1 LRRC17 CREB3L1 CDK19 PARD3B ARHGEF10 ZC3H3 PCCB NRGN GNG12 KIF13B MCUR1 XYLB WDFY4 PLB1 PPM1L VPS16 SAMD4A CRISPLD1 MYO9B INPP5A POLR1A PLD5 STK32B IL34 PPP1R10 FNIP2 GADD45G CNIH3 AJAP1 GPD2 TMEM108 ZDHHC13 PBX1 ACTBL2 NRSN1 ASAP2 MFSD6 PLEKHA2 SPINT2 CTTNBP2 UACA ERRFI1 LMO7 DMRT2 KCNQ2 FOXL2 REXO2 POLA2 PCID2 ZSWIM4 MED7 AOPEP NFYC FERMT2 MME KCNMA1 GPR39 EFCAB11 CUX1 ENSA CADM1 TDRD10 PDE6A NRXN2 SLC19A3 TIPE3 TXNRD1 MYLK PLCH1 RBM27 ZSCAN30 HOXA3 ABLIM2 SIAH2 NAP1L4 NUP188 COL13A1 DNAH10 ZFPM1 ZKSCAN1 DEFB134 VWA3B CNBD1 PRR23C FYN PDE4B SPTLC3 GNG2 FGGY PADI1 IRAG1 ACVR1 CCM2L CDC42BPB TRPS1 CILK1 TANGO6 PBX4 TMEM266 SLC30A8 HOXB1 MYOM3 MAN1A1 CCKBR ELAPOR2 TMEM163 PLCXD3 EPS15 BCAR3 FBXL7 GSG1L DIPK1C ALDH1A2 FBXL17 CRIM1 RCVRN ADAM9 ELOVL4 PCDH9 H3C6 HMGCLL1 DNAJC15 DACH1 NPAS3 NEDD9 HHLA2 SLC16A12 DHX40 HLA-DQB1 IL1R1 DAXX PTPRN2 ITPRIP MRPS35 SORT1 SCUBE2 TNNT3 KLHL2 ARHGEF3 RAD51B MPPED2 SEL1L3 IFI27L1 HOXC4 CACNA2D3 UBE2U CD109 LGALS3 CPLANE2 RTP4 CRISPLD2 ARHGAP26 LHFPL2 ACSF2 TRIO ST3GAL2 MACROD1 TRAPPC12 RAB4A NXN ABCA3 EVC2 RAPGEF3 SSPN PPM1H DLG2 SUSD4 SLCO3A1 PALLD NREP BDH1 MTCL2 EPB41L3 NFATC2 ADARB2 LPP PTPRM PACS1 CACHD1 C22orf31 CAMK1D DTNA SMOC1 FNBP1 HSF2BP CCDC50 SDCBP2 WASF3 TMEM123 NCOA2 RGS12 ANKRD11 TPCN2 BMP7 ATP6V0E1 CHL1 SAMD12 ATP1B1 ELAVL2 ALX1 CEP85L ZMIZ1 CYBC1 MGAM ANTKMT TMEM215 DNER STARD10 SULF1 UQCC1 GPER1 PTPRE AAK1 KCNE1 C5AR1 TMTC1 SOBP ARHGAP31 CD7 NFIB B9D1 FADS2 COL1A1 FNTB CELF1 RRAS2 COL15A1 ADAMTS2 CDH12 CCK QTGAL UBAP1 PTPN14 GRIP1 GPATCH8 NECTIN1 CCDC9B ELMO1 SOWAHB MYG1 HLCS LPL ACOX1 C1orf174 NRIP1 DIRAS3 SMYD3 CTIF CCDC149 PITHD1 MYOCD ITPKA FBXW8 FMNL2 MGST3 CHST15 ZNF549 SND1 GRM1 HOXC10 GLDN PRPF38B MCF2L PRDM11 PRKAR1B COL6A1 IGF2BP2 PAX1 DCSTAMP ANKRD17 ADGRE3 SMOC2 STC2 AFAP1 LCMT1 CD82 HOXB3 CDKAL1 PDE4C WWTR1 IRX6 LAP3 RPTOR BCL2L11 STK17B DISC1 SLC45A1 ADGRA3 STK3 PRRX2 GPLD1 KLHL25 PKNOX2 TRMT44 NCKAP5 SLC1A3 DLC1 RPS6KB1 SMYD2 EGFR CMSS1 FHIT LETM1 GJA4 TAFA2 FAM78A SLC2A9 CELF2 TBC1D2B BICC1 RAPGEF5 STMN4 FARS2 SNCAIP RCC1 HRH1 PPP2R2B RUNX2 SST STPG1 SLC38A2 YTHDC1 MLIP DCDC1 SNTA1 PRR5L RPS6KA2 SLC35B1 LOC728392 SLC38A1 ARHGEF26 KIAA1217 DCLK2 SUGCT ASZ1 CADM3 CGN LMX1A CAMK2G RYR3 OSR2 GALNT2 PDPN SOX6 SORCS2 JRK WWC2 SEC16B PAPSS1 ELOVL2 SYT7 ZFHX3 PPP1R13L FHOD3 FBXL13 CHRM5 ROBO1 TIMD4 NTN1 LARGE1 TRIM2 DDX43 MRPS14 METRNL ENDOD1 FGF14 LRP1B VAC14 CDH4 DNAJB6 TMEM45B HSD11B1 PRR14L PPP1R3B ZNF608 TMEM244 PPP2R2A TMEM44 ENC1 CPE PAPLN SPON1 TTC7A DAP SLC20A2 WNT6 KCNK13 SH3RF3 SLC38A10 WLS CADM2 SNX29 KIDINS220 HECW2 CCDC3 NUAK1 NNMT KRTAP2-4 RAB40B DAAM2 CEP15 MAB21L2 MECOM ELAC1 ALG9 MARK2 NR1D1 CSNK1G2 NALCN NAPEPLD TANC2 BTBD3 FKBP15 PLCL2 VWA2 WNT1 CHRM3 ADGRD1 SH3GL2 FMN1 RORC GABRG3 APOLD1 SRRM2 KCTD16 ATXN7 WASL SFMBT2 TTF1 BCAS3 GRIN2A TNS3 SPTLC2 TBX2 PTPDC1 CRH TGFA TSPAN9 BID SASH1 VIPR2 COL4A2 MORN1 SLC1A4 ARID3B ARID1B PDLIM3 MYO10 ENG TPO LHFPL3 FRMD3 CSMD2 WSCD2 DPP4 ATP10A TBX3 RASA3 SLC6A1 AKAP13 VGF LIMCH1 PALD1 MAD1L1 NLRP2 BEND5 FGD6 RCSD1 HAND2 STX18 PSG5 PHF20 TEAD1 CERS3 RPS6KA5 MREG NAV2 HPSE NMT2 BRINP2 TM4SF19 ABCA1 MYH14 NRXN1 PRKCE NEURL1 EDEM2 DYSF SORL1 ANK2 DRC1 LIPT1 TRPC4AP NTPCR LRRC4C CYP4V2 DERL1 KAT6B SHB ARHGAP18 KALRN MAN1C1 FGF11 HM13 PXN STON2 LDLRAD3 SLC4A4 DNAH1 TPD52L1 ACACA KIAA1143 ZBTB20 KDM4B RAB8B FRMD4A BMPR1B CSMD1 ALK ALPL TBCD ZNF232 TOX GRM5 SERPINI2 NDFIP1 ABCA13 BSND DCLK3 HMGCR ITPRID2 RAB3B TENM4 CTPS1 COL5A2 FNDC1 KCNJ8 H6PD TCTN1 ARHGAP22 NAALADL2 UMODL1 CLMP LGR4 TNFRSF1A ST8SIA1 FARP1 GNG7 KLHL14 HDAC9 FZD10 PACRG BNC2 MYO16 FSTL4 KLRD1 LYST ABHD5 NPAS2 SEC63 AK8 PDE1C MRPS33 MGARP DAB2IP AP2S1 SLC12A6 CREB5 MACROD2 TOM1L2 JAZF1 ANK3 CNTNAP4 ARAP2 RGS6 CCNF HIVEP3 MLLT3 SMURF1 LDLRAD4 ASTN2 MKX ADAP1 SHROOM3 SCG5 TSHZ2 NEURL1B BMP1 ETS1 LRIG1 LRBA KCNIP1 HOXC9 KRT32 PSCA RNF207 TSBP1 AGPAT3 KLC1 ILDR2 IGF2BP3 ZEB2 SNX5 RGMA PLEKHH1 CYP4X1 MYL12A SORBS2 GPC6 MCU TMCO4 CDK6 CPA6 WWP2 TMEM109 INSR DLG1 UBAC2 STAU1 SIAH3 TJP1 PDE6B SLC12A7 CSMD3 CEMIP CERS6 SPATS2 F2RL2 CGB8 SLC25A13 ADGRL4 NOTCH2 LRRTM4 SPECC1 SNX31 CPED1 SVEP1 CUX2 APBB2 CXXC5 VWC2 MCCC1 LZTFL1 BOC NECAB1 CAPZB GRIA4 ZNF268 CHN2 SMAD3 SLIT3 PELI2 COL12A1 RXRA PPP2R5C PTGES SMAD1 TULP4 PLD1 IQCJ PELP1 GSTCD MYH9 AKR1C4 COL9A1 ACTA2 PAK2 EPS8 ASAP1 GPR26 PARVB DPYD SKI STX8 VAT1L S100A5 RIPOR2 ZHX3 NTRK1 MANBA WDR35 LRFN2 VNN1 WASHC5 MYT1L CFAP91 TARS3 RBM22 TNFAIP8 PRKCA SEMA6A GRID1 MAP2K4 DHCR24 KCNK1 FEZF1 FPGT-TNNI3K SPTBN1 NEK7 RIC1 NRG1 ATP11A LNX1 ABLIM3 GALNT9 NSUN6 RUNX1T1 ZYX TESC HIF1A SPOCK1 PRKN GTF2IRD1 HOMER2 ERAP1 SDK1 SRGAP2 RSAD2 PPM1E CDC42SE2 CPQ AUTS2 MLLT1 CRTAC1 HNF4G GAS2 ADRA1A PRKAG2 TYK2 ZNF532 HUNK DHRS4L2 MAFF RASL12 IDO1 SPEN PREP AK9 HRH2 ALX4 LRMDA ZCCHC14 NLRP1 CELSR1 THSD4 ZNF365 NUDT12 PLXNC1 ARID5B DYM PAPSS2 AMPH CCT6A PHACTR1 FOXL1 SIX6 EXT1 GAS7 ZZEF1 POC1B KIF15 MAPT NPFFR1 KLHL31 CYRIB SPMIP2 MAGI1 GREM2 SNX8 ITGB5 ERC2 CATSPERE SOX5 POP4 RAP1GAP2 GNA12 SH3BP4 EIF2AK3 PNMA8B TBX5 GUCY1A1 ADSS1 ANGPT2 CYRIA MICAL2 MOB1B PRDM5 MYOM2 TRIM34 M1AP CACNA1E CRYL1 TMEM92 GTF3C1 NEBL GRAMD2B HPSE2 UST GALNT18 NMUR1 SMG6 DERL3 LDB3 CBX5 RPH3AL ACOT7 EYA2 ROBO2 SSBP4 NCAM1 PAQR5 PLA2G6 AK2 HERC5 XXYLT1 TTF2 ADNP PIGL RIN2 MYOF IP6K2 CHRM2 MAPRE3 PFKFB3 RBM20 PRDM8 NMNAT3 ITGA6 FHL2 TAFA1 MYO1D BMPER TMEM131 HLX SPRED2 RNF185 BCL11A MMP3 PPP2CB ADAM12 ZNF391 TCIM SLC44A5 SUN3 VWCE TMTC4 FUCA1 SH3RF2 PDXK IL17D CLMN DCD LRCH1 TLN2 NRP1 VTI1A RTN4RL1 MINDY4 ABCC6 JPH1 CHST11 LRTM1 PITPNC1 NF1 TIAM2 SLC6A6 KDM4A CPZ PREX2 PXDN CUBN RHOT1 MBNL2 CECR2 EXOC6B IGF1R HOXD8 PEX10 IQCJ-SCHIP1 C1orf198 LRRC8D NCOA7 LTBP2 SYNJ2 ITGBL1 MYLK4 SMARCC1 PDGFC TCIRG1 LMNTD1 PRR12 PICALM KRT6A KIF1B SMC4 ABTB2 COL8A1 FNDC3B AOAH

Column: 41598_2020_72730_MOESM13_ESM.xlsx-3f-Unnamed_2
Caption: Suppl. File 3
Genes (338): NEURL1 MOB1B POP4 GAS2L3 SYNJ2 ELOVL2 GREB1 NUAK1 MISP SNTA1 BNIP3 RRAS2 PRAG1 URB1 KIFC3 TSPAN9 FNDC3B ABCA1 STK10 FRMD4A NPAS3 PRDM8 SND1 PRKCE RMND1 FGGY TRPS1 SMYD2 FSTL5 CDK19 KLC1 EPB41L3 GRIN2A CTNND2 LRRC4C TARS3 GRM3 BCAS3 MAP7 SLX4IP DNM1L KCNN3 FHOD3 CYTH4 SOX6 RPS6KA2 MYH9 NTM KIDINS220 CGN NRSN1 C1orf198 TMEM123 AFAP1 GATM ZHX3 RFX4 VWCE CAPZB POLA2 PARVB TXNRD1 FAM78B KIF15 ARHGAP22 PREP PAQR5 GALNT10 LCLAT1 SLC16A12 FHDC1 NALCN SACK1A GATA6 PDE1C RNF207 HERC5 PRKN NXN PALLD ZFHX3 PLCH1 GALNT18 CAMK1D HMGCLL1 LGI1 PITHD1 KCNJ8 VWC2 PPP1R10 EGF PDE6B TMEM244 FLNC C1orf21 NRP1 PBX4 WLS SH3GL2 PECAM1 TECTB PLD5 THADA WWP2 ZFAND3 TAGLN3 BHLHE40 TANGO6 AGPAT3 CRISPLD1 TOX CFAP91 ELAVL4 ADGRD1 BTBD3 ACOX3 SPEG DOCK8 BCL2L11 DISC1 TJP1 SLC14A2 CHL1 RGS6 GPR26 THSD7A HM13 SORBS3 OPCML RIN2 CHMP4B POU6F1 STX8 SMAD2 COL8A1 FYN SH3RF3 XIRP1 NOL10 KRT6A HOXA5 SYNPO CATSPERT MAB21L2 WNT2 EDN3 ALPK2 NCOA6 NRG2 UBAC2 CREB3L1 HNF4G ANKS1B RBM22 ENC1 COL13A1 FGF11 ITPRIP DIPK1C CEMIP ACACA VNN1 PPM1L PBX1 SEC16B FGD6 ANKH LGALS3 ESRRG TMEM67 TMEM163 DPH1 ACTBL2 ALG9 CHRM5 MYO1D CHST15 PITPNB CES5A PAPSS1 SAXO1 NMT2 WWC2 CPN1 DAAM2 ZNF831 ATP11A PTPRN2 TNFRSF1A PEX5L KIF6 SEL1L3 PLXNC1 VAC14 MINPP1 DHX40 DLG1 PTPDC1 CHST13 RAD51B ALPL KDM4B DLG2 CRISP2 SUGCT INPP5A DNAJB6 RASL12 MEIOB TMEM131 TDG ZC3H3 GRM1 HPSE2 MTHFD1L EIF2AK4 PLA2G6 STX18 BCAR3 CSDC2 EIF2AK3 CREB5 MANBA COL15A1 JAZF1 SHB KRTAP2-4 PRDM11 ANKRD35 DCSTAMP EFCAB11 DHRS4L2 H3C6 GTF2IRD1 LMNA STAU2 GABBR2 CRIM1 DAP STMN4 ENPP6 HLA-DRA KALRN CMYA5 PHACTR1 DNAH1 ZNF549 CCDC9B NME7 PARD3B KAZALD1 LYST FARP1 SUSD4 NMI S100A1 TDRD10 SPINT2 MAML2 SPATS2 NPAS4 SSH1 CEP72 IKBKB ADAM22 SLC44A5 PTPN14 VXN ZZEF1 ANK2 FGF14 SNAP25 RAB4A VWA3B TPD52L1 TNNT3 PAK2 ATP1B1 DYSF B9D1 FOXP1 ANO2 MMP3 HNF1B TBX3 SMOC1 ERGIC1 RIC1 SHROOM3 ABLIM1 MAST2 ABTB2 ANAPC11 DNAJC15 PREX2 ASIC2 CAMK2G GNG7 STXBP6 RMI1 KLHL29 NFIB MRPS33 NECTIN4 UPK1B CBX5 TENM2 PHF20 XXYLT1 HMOX2 FGF12 FERMT2 RAPGEF4 ERC2 NAXD SEMA6A BCL11A NCOR2 CFAP58 MAN1A1 MAP4K4 SLC6A1 PRKAR1B SRGAP2 CAMK2A PNMA8B UBAP1 ENSA GAS7 KCNE1 MECOM MED7 STPG2 EPHA4 MBNL2 PHF24 PDGFC HYDIN

Column: 41598_2020_72730_MOESM13_ESM.xlsx-3h-Unnamed_2
Caption: Suppl. File 3
Genes (46): KIF15 EPB41L3 SAXO1 TNNT3 ENC1 DNM1L SHROOM3 FHDC1 CGN FYN SYNPO PRKCE MYH9 DLG1 MYO1D PALLD DISC1 MAP4K4 AFAP1 CAPZB STMN4 FERMT2 TMEM67 BCAS3 PHACTR1 MAST2 SMAD2 SSH1 FARP1 KCNE1 FHOD3 PRKN BCL2L11 SNTA1 KIFC3 DYSF FLNC ANK2 GAS7 XIRP1 SORBS3 KIF6 GAS2L3 PARVB DAAM2 ABLIM1

Column: 41598_2020_72730_MOESM13_ESM.xlsx-3i-Unnamed_2
Caption: Suppl. File 3
Genes (132): TRPS1 HM13 NFIB NCOA6 PALLD BCAS3 FYN SPEG DNM1L SH3GL2 COL13A1 MTHFD1L FARP1 GTF2IRD1 BCAR3 FERMT2 TOX PHACTR1 ANKH KIDINS220 SMAD2 ZHX3 ABLIM1 FGF11 GATA6 BHLHE40 RRAS2 BCL2L11 CRISPLD1 SOX6 PAK2 ALPK2 WLS PTPN14 EIF2AK4 CAPZB MYH9 SEMA6A HYDIN HNF4G MYO1D LGI1 PARVB UPK1B COL8A1 PECAM1 SHROOM3 DYSF EPHA4 SMYD2 FSTL5 DNAH1 MED7 TJP1 DLG1 GRIN2A RFX4 CAMK2A EGF SMOC1 SYNJ2 DNAJB6 ANK2 TENM2 NRSN1 ALPL SPINT2 MAB21L2 NEURL1 NRP1 KALRN MAST2 WNT2 LCLAT1 B9D1 CAMK2G FGF12 KRT6A BTBD3 FLNC PAQR5 MECOM ADAM22 KAZALD1 NXN EDN3 NPAS4 FGF14 MAP4K4 PRDM8 PBX1 NRG2 PDGFC ASIC2 TNFRSF1A GAS7 TXNRD1 PREX2 DAAM2 EIF2AK3 ATP11A TBX3 SHB HNF1B FOXP1 CRIM1 ARHGAP22 PRKN THSD7A BNIP3 S100A1 TAGLN3 RMI1 LMNA CREB3L1 CTNND2 POU6F1 DCSTAMP MINPP1 GATM HOXA5 PDE6B SSH1 COL15A1 LGALS3 SND1 FHOD3 PAPSS1 EPB41L3 ZFHX3 SRGAP2 ENC1

Column: 41598_2020_72730_MOESM13_ESM.xlsx-3j-Unnamed_2
Caption: Suppl. File 3
Genes (53): SRGAP2 SNAP25 FERMT2 PRAG1 STXBP6 TSPAN9 XIRP1 PARVB MYH9 CHRM5 SORBS3 LGI1 RRAS2 ANK2 FLNC FARP1 DISC1 SHROOM3 DNM1L EPHA4 ANKS1B FRMD4A PTPRN2 TMEM163 LRRC4C EPB41L3 SNTA1 CTNND2 CAMK2A SYNPO PALLD ATP1B1 ERC2 NRP1 NEURL1 DLG2 CGN VWC2 DLG1 KIFC3 AFAP1 PECAM1 GABBR2 TJP1 PARD3B DPH1 COL13A1 GRIN2A TENM2 ARHGAP22 MAP4K4 PHACTR1 NECTIN4

Column: 41598_2020_72730_MOESM13_ESM.xlsx-3k-Unnamed_2
Caption: Suppl. File 3
Genes (36): ABLIM1 SNAP25 EPB41L3 ENC1 FLNC PTPN14 CAPZB ERC2 BCAS3 FGD6 SAXO1 GAS2L3 KALRN POU6F1 MAP7 FARP1 SYNPO MYH9 ACACA PARVB SYNJ2 GAS7 SSH1 MAST2 SNTA1 NUAK1 AFAP1 PRKCE DISC1 ACTBL2 ANK2 PALLD FRMD4A SORBS3 LYST SHROOM3

Column: 41598_2020_72730_MOESM13_ESM.xlsx-3l-Unnamed_2
Caption: Suppl. File 3
Genes (26): AFAP1 XIRP1 PHACTR1 SHROOM3 MYO1D FLNC TNNT3 PRKN ENC1 PARVB ABLIM1 GAS2L3 PALLD CAPZB SNTA1 GAS7 EPB41L3 DAAM2 CGN SSH1 SYNPO FHOD3 FERMT2 FHDC1 MYH9 PRKCE

Column: 41598_2020_72730_MOESM13_ESM.xlsx-3n-Unnamed_2
Caption: Suppl. File 3
Genes (12): CAMK2A FYN ABLIM1 SSH1 SRGAP2 PAK2 NRP1 LRRC4C SEMA6A PLXNC1 CAMK2G EPHA4

Column: 41598_2020_72730_MOESM13_ESM.xlsx-3o-Unnamed_2
Caption: Suppl. File 3
Genes (8): KCNN3 ATP1B1 CREB5 CAMK2G CAMK2A CREB3L1 SNAP25 RAPGEF4

Column: 41598_2020_72730_MOESM13_ESM.xlsx-3p-Unnamed_2
Caption: Suppl. File 3
Genes (9): GRM1 AGPAT3 EGF RRAS2 FYN PDGFC CYTH4 RAPGEF4 GRM3

Column: 41598_2020_72730_MOESM13_ESM.xlsx-3q-Unnamed_2
Caption: Suppl. File 3
Genes (11): RRAS2 GABBR2 ATP1B1 CREB5 RAPGEF4 CAMK2G ACOX3 CREB3L1 CAMK2A GRIN2A EDN3

Column: 41598_2020_72730_MOESM13_ESM.xlsx-3r-Unnamed_2
Caption: Suppl. File 3
Genes (7): ATP1B1 PRKCE CREB5 CAMK2G CREB3L1 CAMK1D CAMK2A

Column: 41598_2020_72730_MOESM15_ESM.xlsx-5a-Unnamed_2
Caption: enriched KEGG pathway, ‘focal adhesion’. Copyright permission for KEGG pathway image obtained from Kanehisa Laboratories**5**  Suppl. File 5
Genes (2413): SLC38A12 KRTAP10-12 SLC47A2 AOAH PACSIN2 CALML6 FGFR4 TMPRSS4 ALOX12 STK3 VPS50 DNAJB12 PSEN1 AURKB SCN1A PADI1 SLC4A10 ANPEP CDCA7 FYB1 CNTNAP4 ENO4 LRRC3B RP1 CGB8 AMPD3 ABCG1 GSG1L TRIM45 TM9SF3 SMARCAL1 SBF2 USP48 C2CD3 IGF2BP3 MPIG6B PHYHIP FAF1 TYSND1 PRKN MET ADGRG6 THSD7A PCLO TBX3 SYN3 SMPDL3B KNL1 C1orf21 ADAMTS17 PEX10 TBCD CRIM1 SERP1 SSU72 NFATC2 SLC39A10 SFTPB SPRR1A SLC36A2 SETBP1 AP3S2 HOXD10 BOC RBM34 LEUTX ADAP1 MCCC1 COX10 SMCO3 TNPO3 DOCK6 PPP2R5C CD7 ACTN3 ANKFY1 TMEM208 RREB1 ANKS6 RAB6B ELK3 CELF3 CIMIP2C EDIL3 STAT4 BAIAP2 IGF2BP1 PRR23C ICOSLG MYO15A RIOK1 LMX1A AUTS2 ST8SIA5 DKK3 DAZAP2 NCAPD2 MPP7 SLC1A5 MYL2 PCNX2 SERPINH1 PLD5 MIOX HENMT1 CDC42 MBD5 HCN2 HTRA1 OSTM1 CACNA1E STK10 ESAM ALDH1A3 KCNH7 SYT14 RASEF HABP2 DTWD1 KLHDC7B CA4 TMEM243 SEC14L4 SUB1 GNA15 CD96 DHX38 RNF185 LOC728392 TEX26 ZMYM4 HEATR3 USP24 SCML4 MAT1A ATXN2 OPCML CHI3L2 TRAPPC12 SLC5A1 OR51I2 KIF1C CADM2 SPRY4 EIF2B3 TAP2 PISD TRHR RCN3 RAB4A EXOC5 HPCAL1 CHRM5 KCTD11 NXN PPP1R12A OR56A4 GPR19 GCOM1 TBC1D23 FREM2 GPC6 CAMK1D CGN AEBP2 SLC38A9 SORCS1 PROX1 GRTP1 EYA4 OR5AK2 SPATS2 MALRD1 NTRK2 BICC1 MAP1A FAM184B MAP1B KNDC1 PRRT1 TRPV6 TTLL6 TOR1A GRM8 NBEA RBFOX2 PKP3 MEIS1 SLC25A42 TXNDC12 TBC1D2B TRIM31 ADGRD1 MGP ICA1 CREB3L4 MARVELD3 DLGAP2 EIF4E1B EXOC7 PRLR AQP9 ARHGAP31 RBM46 NWD2 NPRL3 BTRC ZNF385B NCOA2 TENM3 PCTP COL15A1 OTOF GLT1D1 AHCTF1 ETV6 ITGB5 TAFA1 EIF4E3 ZNF469 INTS14 TENT4B CATSPERE INTS8 PRCC POGLUT3 WDR25 MARS2 RIN2 SLC16A14 CEACAM21 PDXDC1 EBF3 APBA1 FMNL2 DIPK2A CPN2 PIK3AP1 NEURL1 CDC14B GLI3 NCAM1 RXFP1 ACSL6 NPY PTPRM HSPBP1 CST6 NSG1 IL21R AGO2 DAB2IP TOMM5 ADAMTS18 BRCA1 NXPH4 KRT86 AMDHD1 TESPA1 CANX SMG6 MNX1 LONRF2 WARS2 KIF26B LRP1 GAS7 OR8B4 DNAJC6 SIX3 ST6GAL2 NAB1 NTNG1 RPS6KL1 C1orf210 METAP1D MANBAL PSMA4 MYRF OR4N5 RBPMS FHIT HMOX2 CKLF-CMTM1 CR1L CHRM2 GRPEL1 ZNF598 CHST12 RNF186 PTAR1 AP2B1 CLC MYOF VWA5B2 TPO PHRF1 RSAD2 SLC41A3 GRB10 RFX1 ADGRE3 CEP20 RALGPS1 CALD1 PAIP2 ARHGAP25 PRKD1 CAMK2G REX1BD TG HK1 C10orf90 PPFIBP1 PCSK6 VNN1 DEGS2 PTPRN2 NPC1L1 C6orf132 TMPRSS3 APAF1 TRIB1 ARID1B RBM6 ERICH6B IFI27L1 SND1 SIX6 SRGAP1 CAPZB AGL GFRA1 EGFR COL5A1 FGF7 IMMP2L ATP13A1 ERC2 UGGT2 SERINC1 GRID2 ITGA3 BAZ2B SMYD1 SLC23A2 KRTAP2-4 PRAG1 CLMP NKAIN2 COL4A4 DCPH1 NOL6 PCDH7 ZYX CREB5 ANTXR1 RASL10A CELA1 EVA1C L3MBTL4 PRKG2 KCTD14 TMEM45A TNS1 MYOM1 ESRP2 ARFGEF3 AP1S3 CTDSP2 SYT17 TFEB CAT ZNF114 SACK1A PPT2 PFKFB4 SNX21 MCUR1 TLR1 RFX2 SLC17A4 PRKCE PMEPA1 FARS2 UTRN CXCR5 CLNK FAM241B PPP2R2C SOBP CEP15 LAPTM4B KAT6B MTIF2 MAML2 SMOC1 SENP5 PURA GRID1 ACSS1 GFI1B FREM1 RFXAP CACNA1D KCNA3 SNORC EIF3H POU1F1 SLF1 RPH3A INO80 BEND5 SHISAL1 OBSCN FAM47E AGO3 CYB5R3 TAF12 EPB42 FRMD4A IGF1R NFE2L3 PSMA8 EIF4G2 GRK5 TLCD5 HECW1 HAS1 ATP8B1 MYO1D ENTPD1 TMCC3 JPH3 OPN3 OSBPL9 ACTL8 NANOS2 ATF6 LRRC75A CELF5 STPG1 ITSN2 GALNT2 MTERF3 DAG1 RPS6KA2 MYLK3 NDUFA12 ADSS2 FUT6 KRT6A SYTL2 DCTD PTDSS1 PDGFC TREM1 ABI1 TBC1D14 PLCD3 MACO1 PRPH PCBP3 TEX30 PWWP2B EEPD1 RBM22 PON1 C2 LGALS12 MYH2 ROBO4 RMI1 MYO5B TRAPPC13 STK4 SYCP1 PKN1 MTCL2 OCLN CD160 NRXN1 BTBD19 LSM2 PAX1 BFSP1 TMEM128 CTDSPL TAF1B XXYLT1 RCOR3 ATP2A1 SLMAP KRT23 KCNMA1 GPR6 SLC51A STK32C CDH13 FGD6 CHST9 NRAP TRPV3 SMAD5 PPP1R12B SCNN1D MYOM2 FBXL13 AHRR VWA3B NECTIN1 TRAF1 SAV1 CHDH PAG1 MB NACA IL38 LPAR1 PKM BBS7 LRP8 FAM3D PAQR5 ZNF592 EPHB1 WASF3 ITGA6 SFMBT2 TMEM116 PLEKHG4B PCDHGA8 OCA2 DES CPLX4 MS4A10 DMPK CAMTA1 RNMT B3GALT4 NRARP DNAH11 ABI3BP ARPP21 SHC2 SLC13A4 HOXC12 DLGAP1 PRTG NSMCE2 POU6F2 LRMDA AP3B1 MLF1 SF1 INPP5F PCGF3 ITGBL1 MRPS27 THSD4 ZFYVE27 PDLIM7 BACE1 ZNF391 CARMIL2 BANP RGL2 ZBP1 RBFOX1 WIPI2 GOLM2 DLK1 GABBR2 ZNF704 LHFPL3 SH3PXD2A PA2G4 SNX9 FBRSL1 DOK7 SGCZ FCHO1 KLHL8 DDX43 ARNT PRDM4 TBX18 OSBPL5 USP47 MAN1C1 AARS1 TSGA10 PDSS1 CCDC125 TRMT6 MCTP1 ZSCAN26 CFAP97D1 PAX5 SLC25A31 SUPT3H KCNG2 CAPG SOWAHB MCM2 ADRA2C CTNNA2 SORL1 GSG1 SLC39A8 ANO1 EOGT KCNE3 GRM1 JAK3 NKX6-1 STPG4 HNF1B GOLGA4 ALX1 ROCK2 PDIA6 ZBTB32 ZFYVE28 TIAM2 KANSL1 SPC24 MED20 ANKRD28 CDKN1B MAGI1 TEK PBX1 PACSIN1 SLC1A6 THADA RPGRIP1 CDH15 SYNGR3 SOX6 VWA1 DBNL STAU1 HNRNPC NT5DC2 C12orf76 NPL MRGPRX4 RAP1GAP2 EPHX1 ZACN UPP1 ST8SIA2 PIK3CD C1orf74 OR8D1 SYNGAP1 INSL3 RAB11FIP1 UFSP2 PANX3 CRISP2 FLACC1 PGLYRP2 SLC25A17 DNAJC5B CDH8 ADSS1 MAP3K7CL RBM20 QRFPR SEC31B XPC KIF12 CCL8 NFKB2 SLX4 SPTBN2 FGF14 BIRC3 NOS1AP SERGEF CIP2A ASXL1 ABCD4 CRY2 SRCIN1 PKP4 HLA-DQB1 HOATZ CACNA1C CHLSN ZNF608 PRDM16 MCOLN3 EPOP SELPLG PTPN21 HIVEP1 TEAD1 MICAL2 ZNF232 CDH6 MAP2K5 ADAMTS8 RNF180 ARHGAP21 URB1 SIAH3 DST GUK1 ADGRB2 DDX42 MKX TIMM10 PAMR1 PLEKHA7 SIPA1L3 PDE7A MGAM RGMA ATXN7L3 PPM1B BLOC1S1 ZNF490 ENPP3 TRMT44 MOSPD3 KRT71 OR51B6 POMT1 DOCK4 CERS3 CFH SLC35D3 TTC27 FAM171A1 RFTN2 RARB CDC42BPB SEMA4A C22orf23 BTNL2 ITPRID2 LINGO1 PSD3 DUSP5 STMN4 SYTL3 CDH23 UBE3B AREL1 ST6GAL1 FAR2 YTHDC1 SLC38A4 NHERF2 RPP14 EPHA4 NAPA SNX27 IFIH1 BAIAP2L2 ANK3 ZFYVE16 ARHGAP17 FIGN PRPF38B WT1 GRIP1 CSMD1 TRIM63 NLRP1 COLQ C18orf54 USP10 DAP SLC17A2 CLVS1 MCF2L2 LRRC8C IP6K2 SERBP1 AOPEP TRIM15 INSR PDE4D PRKCZ WSCD2 FAM178B HLA-DOA PKNOX2 ITGA8 SP5 SERPINA10 GPX3 LRBA ANKRD11 SCAF11 SSTR5 HSPA2 AP2A2 CELF4 RCC1 C20orf173 SERPINB6 SPAG17 ATP6V1A ZIC4 EFCAB11 MRPS9 SERPINE3 LUZP2 TAS2R7 AKR1C2 ABCC1 SPRED2 MAGI2 PACS2 RANBP10 CCDC33 ACIN1 ITGB2 SH3TC1 ZMIZ1 TNFAIP8 FHOD3 ZNF831 PRB2 ITK SPEN RHPN1 ACBD4 ANKRD24 SPOCK1 PALMD SPATA21 KCNS2 SNCB AK5 ZNF396 GCC2 KIF1B FOXF1 ELAVL4 GIPR PITPNM2 N4BP2L2 CACNG6 JAKMIP3 EPS8 TENM2 VPS13B PRRC2A JOSD2 ADRM1 FOXK1 SEL1L2 SLC29A1 EXD3 MAK COL20A1 UBAP1 GLIS2 RPL3 FGD3 LRP2 SLC25A21 ZNF716 SPATA20 PAM16 SLC11A2 DENND1A ALG9 RPTOR LRIT3 WWOX CUX1 LYST CCKBR DOHH KMT5B EPB41L2 THEMIS2 DYDC1 TMEM120A KLHL14 C2orf72 CHRNE DTNA LOXL2 PRKAR1A LCP1 CCDC175 LAT2 PRKDC SLC16A5 CBX4 MAPRE3 CCDC62 PRSS35 MTX2 CNOT4 STARD10 NIN BIVM-ERCC5 POLA2 NCDN SPAST KDM2A RASAL3 RALGAPB KCNIP4 H3C6 VAT1L ADCY3 KCNN3 CARM1 ATXN1 COL12A1 PAX8 BTBD18 PADI6 RCL1 CYP17A1 C14orf180 DEXI NTRK1 F13A1 NHSL3 ABCF1 PRTN3 AQP1 SLC36A4 PLEKHM3 NMT1 ZKSCAN5 PLEKHA6 TMEM132C KTI12 NPAS3 NCOR2 RNASE12 HHLA2 TPD52L1 NRG2 PRDM11 DNAI2 SLC39A11 GNS AGPAT4 COL27A1 MYBPC1 SLC44A5 DNAH2 CHST1 TMEFF2 ZNF709 PGGT1B SLC19A3 CMC2 SEM1 PDE8A MMP28 ZNF280A RPS26 PAX6 INTS3 CHST15 FAM185A MAST4 LSAMP FMO1 GPAM GPC5 CLEC16A CLASP1 SCARA3 VAV3 THEM5 DCTN2 MYBL2 RIPPLY3 EYA3 MROH1 LEFTY2 PLEKHG5 LTBP4 MACROD1 PCDHA7 P2RX3 EPB41L4A SF3B3 PRKAG2 MTFMT FLNC TMEM216 UNC5C PELI2 PCCA BKGD FTO MICA KIAA1217 SUPT6H CAMK4 STXBP4 LCMT1 MLN VPS53 PLA2G2A ZNF655 MYL3 PPFIBP2 SEMA5A HMBOX1 GDPD5 TBX5 SHISA7 ELMO1 KLLN SLC14A2 SDK1 HERC1 FAT4 DDR1 OR1J2 OLIG2 RGS12 SNUPN SMAD3 FAM53B RAN STK11 STARD13 MACF1 IQSEC1 INPP5A BAIAP2L1 CLCN6 EXPH5 KSR1 SCN4B B3GALT5 HHEX KALRN RIPOR2 OTOS BRD2 SP9 SKOR1 SDC4 TTLL7 DAB1 XPO4 PRELP UBE2H FOXL2 SRMS PRDM9 ADAMTS2 ST3GAL1 MPI RMND1 L3MBTL2 DGAT1 LARGE1 ZNF205 LRIG1 HOXB1 FCMR JPH2 TANK AGPAT3 ARHGAP40 DNER CFAP65 DAAM2 TAPBP PHLPP1 TRPM8 ADCYAP1 ZNF329 COL23A1 SCN1B CD109 CLPB PDE1C ACACA SLC22A14 NOL10 CEP112 TECPR2 FYN FARP2 SLIT3 SLC10A4 C12orf56 CYP2E1 TPD52 CPLX2 PLOD2 FAM43A HEPHL1 DOCK5 ADAR TMEM154 GBA3 CDAN1 CFAP44 LAMP3 WWP1 DCLK3 ADAM12 WNT7B HBE1 WIPF1 KCND2 OXR1 ZNF549 SPIDR METTL13 PGPEP1 METTL22 DHX40 SIPA1L1 CTSA ZC3H11A TACC2 SKI CYP24A1 SLC6A3 ENTPD2 SCN9A PSME3 SUSD3 GPER1 B4GALNT2 PAPLN SP1 WNT3 HNRNPF NKD1 CPXM2 DYTN CYP7B1 VGLL2 OR10S1 LRRK1 FSTL4 SATB2 TANGO6 SEMA6A PACS1 GMPR DGCR2 RNF121 RASSF9 LYPD1 TCP10L MISO1 INPP4B GPR161 DHRS12 MGMT SSH2 ATP5F1A LTBP1 SLC6A15 SNX24 CAMSAP1 EPB41 HTR3E LPP STON2 GPD2 JRK DTHD1 KICS2 SLC2A2 GMDS YIPF7 ANK1 IGSF21 TM4SF18 CUL4A RUBCN SIDT1 ATP10A CRB1 CYP1A1 TCF15 GFPT2 JARID2 ADAM8 PSMG1 C1orf198 ZNF280D IGFL3 PCID2 GPR179 H2BC12 PREX2 SIL1 SDS TNXB RAPGEF3 LGMN AMOTL2 GPR75 FAM163A TMEM121 UBXN11 TMEM220 PLCH1 SMC4 CETP ZBTB9 CACNG7 SLC44A4 PCK1 POU5F1 SYBU ARRDC4 NALF1 ZNF346 TRMT10A CPLX1 PRMT8 MCMBP ZNF267 CEP104 SLC6A1 CHST10 TP73 PKD2 ENG DNM3 NPR3 ZFAND1 CNBD1 CCDC50 PYY SS18 IDO1 DRG2 PPP1R9A AS3MT STRIP1 DOCK1 SEZ6 PTPRS LIMA1 TP53RK ACBD6 UBE2J1 TRNT1 SGMS1 CYFIP1 CELSR1 MARK4 GALNT17 CSNK1A1 B3GNT9 LBP GPR26 EGF DEFB110 PUS3 PHF21A FTCD PAX2 MED7 TARS3 HMCN2 GALNT9 CDC42BPA ZDHHC14 ATAD2B FNBP1 MEI1 GNL1 MRNIP NPAS2 MTMR7 YY1 EMP2 NR3C2 ALX4 RAD51B GAREM1 TSHZ2 THRB ITGAX RCSD1 RNF213 NEDD4L AFAP1 ENDOD1 TLDC2 PDE4DIP MGAT4A CDYL FNDC3B CYP3A43 RRAD MMEL1 MARCKS UBXN7 DNM1L SLC11A1 SLC6A5 TESC CLCN7 CDK14 ACSM5 VAX2 ABR SYNPO PARD3 TMTC2 HLA-DQB2 ZNF268 NAT10 ATP6V1G1 ENOX1 EFHD1 ZNF777 SOHLH1 ALPL OTX2 ZFP64 PARVA RPRD1B GREB1L RCAN2 RAB30 EGFL8 DEFB1 TTC34 PROSER2 SNRK PCDHGA4 DDX6 AKT1 SLC25A20 SOX5 GRIA2 TANC1 VPS45 LIMCH1 GRM7 SFXN5 KMO SHISAL2B ZNF713 CRIP2 NALCN HLA-DMB SLC22A23 SLC35F1 MEF2C BARD1 KCNIP1 SS18L2 ATAD2 HLCS AJAP1 PLA2G4D EIF3J GUCY2C HSBP1L1 KCNG3 RNFT2 PRAC1 BMP1 ZNF322 GLIS1 CCND3 SCUBE2 CHST3 HFM1 MCM8 LAMA3 ZNF879 TFAP2B NME9 ADORA1 TAF4 LRTM1 ZNF277 BCAS3 CLVS2 GAS2 KCNK1 MEIG1 TFEC HOXD9 KANSL2 LFNG NAALADL2 CARS2 RALY SULF1 NUS1 MSRA DOCK9 PSME3IP1 FEZF1 MYH13 PLD4 LIN28B PNLIPRP3 ADCYAP1R1 ERP29 DLG2 RPP38 PDE10A MED6 SCN5A MAP3K9 SRFBP1 TARS1 GPR15LG RPH3AL CDH7 CPEB4 RGR AHNAK ENTREP3 LMTK1 MYCBP2 MYLK FEZ1 COBLL1 IDH2 SBK2 PRKG1 KCNQ3 TNRC6A SMCO4 TRA2A FAM13A CCDC88B ZC3H3 KIAA0930 DPPA5 CLYBL RNF135 USP14 HS3ST1 DLGAP5 FRMD4B EXOC4 DLX5 LRFN2 CTBP1 PPP2R2B CNBD2 TRPM2 PPME1 TRPC4AP CYRIB LMF1 FANCC DDA1 SCAMP2 ADGRA1 DPH6 TRIM55 EFCAB6 PATL2 SLC9A2 AK2 TMEM266 C10orf71 XYLT1 BIN1 CUL1 SPATA13 ZSCAN23 PLCB4 TNNI3K XKR6 IL1R1 ASZ1 MYO3B ROBO1 SYT7 ZNF644 MFSD6 EPHB6 FAM107B ZNF398 MYG1 BABAM2 PKIB NOTCH4 CDC73 KRABD3 TNR MISP MAP2K6 SKAP1 BTBD9 TCF7L2 CARTPT DENND3 MYO7A CCNA1 MB21D2 ZNF827 GRAMD2B NTM SAPCD1 TRIM2 PPP1CC ANO5 RNPS1 NEMP2 GRN SLC4A11 LRRIQ4 CPLANE1 SERPINA12 PLEKHH2 CECR2 TAFA2 SLC28A3 UBE3D SDCCAG8 ADPRHL1 PSD PODN LTBP3 CDK5 STAT6 SUN1 CDK6 HEPACAM2 EXOC1 MTSS1 UBN1 ATRNL1 PTPN14 KMT2E GLMN PTPRN VOPP1 CNTN2 AP2S1 ERICH1 TRIM7 GNA12 FER1L5 CD82 ALAD SLCO2B1 OR9Q2 KIF13B RHOBTB2 FBXO31 SLC45A4 CERKL DPPA2 FGF8 ZIC1 DUOX1 DLG1 TASOR ARHGEF4 TRIM6-TRIM34 CCDC150 RTP5 KIAA1549 RERE UBASH3B GCNT2 ATP11A GLP1R MYADM MICU2 CHMP7 HIVEP3 MUC5B MMP21 CNGA3 PFKFB3 PKNOX1 ZP1 CEP63 ASGR1 SIK3 BACH2 NDUFA5 XRRA1 FADS1 DCUN1D3 IRF5 AGK NPY5R ANK2 FAM234A LIN7B STON1-GTF2A1L ACTN1 GRM5 HS3ST3B1 HGD NCALD ALX3 SHB ZBTB47 CLGN RHOU FRMD5 NHEJ1 GRIK2 SP140 SIRAL2 RASL11B CEP290 PUM2 C1orf94 FAM151B MSRB1 XPO5 VPS37B NINJ2 TSNARE1 SPATA18 ARID3B VSTM5 FBLN2 KCNG1 UCN3 TEC NRSN1 SLC25A11 ETV3 OVCH1 FBXO17 PRPSAP1 ZNF562 NT5C METRN GPR107 MMP12 GMCL1 ZCCHC14 OR2M3 NR6A1 PSMA1 PDCD1 BCL11A PLIN5 NPBWR2 HIBADH CACNA1H PEX11A UQCC1 FARP1 ZFHX3 MIB2 PLPP3 COLEC11 LRRC4C SPINT2 ATG12 HOXC10 EPB41L3 SAMD4A ELOVL2 PLXNA2 RSBN1L SLAIN1 SORCS2 PARVG CSNK1D MOB1B GREB1 LGALS8 CRMP1 ILRUN AK7 SARDH SORBS2 TINCR RUNX2 RIT1 PRDM1 ACVR1 EFNA3 TM4SF19 DYNC1I1 GLIS3 DIRAS3 MYCBPAP PROK1 RELN MECOM SIM1 TMEM260 RAB17 ADAMTS3 KCNAB1 LRG1 NCCRP1 TNFRSF1A SLC16A12 DENND5A PHF20 FBN2 JCHAIN MTOR ZNF787 STRA8 GDF6 CYP3A4 CC2D2A CBLB SGK1 B4GALNT4 MCHR1 ERV3-1 GABRB3 APOLD1 ZAN TRIM26 IL17D RAB11FIP2 TLE6 ZBTB40 TADA2B DISP1 ARMC9 DNAH5 GCNT4 RAB3GAP2 IRF6 NLGN1 ADGRV1 MRTFA WNT4 UNC13C ATP1A1 POLR3A MFN2 EBF1 NAAA CACNA2D3 B4GALNT3 RGS7 CCDC86 RBP4 MBNL2 UBE2J2 C1QTNF2 GAL PEX5L COL22A1 FAM110B DVL3 RASSF1 HSD17B12 ARHGAP1 MKLN1 RALA FOXP2 EVL ST8SIA3 ENSA ALDH7A1 PHACTR1 HIF1A RFX4 RADIL CIMIP4 FXN EPS15 WDFY2 SCG5 RORA ZFP90 PTCHD3 PTPRH DGKB GLRA3 DMRT1 NFIB ADTRP SLITRK5 CKS2 SYTL1 FGGY LNX1 KCNQ1 SH2D3C RFTN1 CDKAL1 TM6SF1 NEU2 EID2B PALLD BCAR1 STT3B FOSL2 ACTRT2 FSIP1 ADARB2 CHL1 PDLIM1 FERMT2 ACAP2 ANKMY1 MOV10L1 NRG1 TSHZ1 DYSF IFT81 SPRTN USP45 SLC68A1 EMILIN2 CRISPLD2 MYF6 KCTD6 NCOA3 DHRS2 FOXP1 ZDHHC13 NTN1 SPSB1 CCDC146 ZFYVE26 LMAN1L DNAJC1 SPTBN1 SCHIP1 ST18 ATF6B ZP2 TRPM4 SHANK2 GJA1 HERC5 MTF1 USP29 NPM3 ACSF3 KLHL1 SERPINF2 TRMU MNS1 SLC2A14 IRX3 OR6C70 SMG9 FBRS PTPRJ SRRM2 MAN2A2 FMNL1 ZNF423 ACP5 HIP1 WWP2 NFATC1 HECTD2 CNOT6 CLN8 LMOD1 TBX15 PTPRE SF3B1 EXOC3L4 ZNF165 TSHR RRAGC NPSR1 COBL HM13 TRIM40 IQCE GLUD1 FGF11 MAFG KCNH3 COCH UNC13D PSME2 MRO UBE2D2 PSKH2 SNX29 PSG2 CRYAB TMEM91 TEX9 DYM CPE ARAP2 ZNF568 WDR48 COPG2 LRRC71 CD59 GFPT1 SLC38A2 ERBB4 C2orf66 ACE MYH9 SYNE3 LPIN1 CPN1 HSD17B2 CMYA5 RSRC2 DOCK8 H2AC7 LIMK2 NOP56 RTN3 DNAH12 TGFB3 TMCC2 MAEA CPNE4 CBY3 ZBTB8A CAPS SLC9A3 WDFY4 WDR70 PABPC1L SOX11 UBE2K CDH18 CNGB1 NOCT DRC3 SLC12A1 SVOP TTC22 NDUFB4 PROM1 ZNF607 MDGA2 PRKAR1B CFAP46 ITGA1 TAGAP DTNBP1 LGSN OLFM3 RAB8B PITPNM3 IMMT SLC12A7 CCDC172 MTCL1 ACSM3 CELF2 GJC1 FAN1 TSPAN18 DHDDS CABLES1 KISS1 DLC1 PIP5K1B CD44 SAA2 FAM114A1 TSPAN15 ZNF296 FKBP6 EYA2 IGSF3 FAM124A GRIK4 ZMYM6 LRRC59 GOLGB1 PBX4 STAC3 NPAT ZDHHC11 CRTAC1 C19orf33 ILF3 GAD1 MOG RPL11 SHANK1 TFDP2 MYO9B IP6K3 BBS1 GTF2IRD1 SNED1 BICDL2 TMEM134 IZUMO2 FAM228A NXPH1 PACRG CNTN1 CPA4 FAAP20 PTPRR BCL2 RNF216 OASL PML MYO5A CFAP184 USP39 B4GALT5 ERGIC1 NEFM ARHGAP26 MTBP H1-1 MAP3K5 MPZL3 PLXDC1 TBX1 CCDC88C HMGCLL1 PREPL DIP2C LTB4R EDEM2 KMT2B TRAF3IP2 ARL15 IQCK JSRP1 ZNF488 TDRD3 WDR59 AP1G1 MMP14 PLXNA4 JCAD RYBP MAD1L1 SNTB1 RSPH14 LDLRAD3 MRPL12 MYH14 USP35 TJP1 PPP1R14A C4orf36 ZNF837 PPP1R13L CDH22 QTMAN F11R RBFOX3 EREG ESYT2 LIPG LXN KLHL29 CCBE1 RASGEF1A TSBP1 PRCD CDH11 NDUFS6 ADCY5 DPP4 SPINK5 REXO2 TMCO4 ASIC2 RAPGEF1 SV2B YPEL1 C20orf203 KCNC1 MTMR12 IL18 AIFM3 KIF6 TTN RTP4 ADGRL2 NEK5 WASL NRP1 GRXCR1 TMEM132D THBS4 WBP2NL UGT3A1 CEP85L OR4K5 CEP70 NUP214 LDLRAD4 FBN3 LRP1B SCAND3 MXI1 ESPN IFT57 GALNT16 ST7 MFHAS1 ADH1C KRT5 DDHD1 NECAB1 MYT1L ARSG AGBL1 HLA-F VTI1A IL33R FRS3 TSPAN12 OPTC SGSM3 IGSF22 ARNT2 HMMR JAZF1 GP2 ITIH2 CHST11 NRXN3 GNG7 NUAK1 KHDC4 NSMCE4A NELL1 ZYG11B ALK CFTR CCR5 NLRP9 SLC37A2 COL4A1 IDO2 ATP2B2 TRAF4 BST2 RGSL1 OSMR CDH4 LRCH3 PAQR9 PDGFD CHSY1 KIAA1958 FLI1 HDAC9 C19orf84 CRYM MKRN2OS PDE5A WRNIP1 MMP9 RBPJ TENM4 NIM1K MAFA KMT2A COX6A2 ZSCAN18 GLI2 FUCA1 TNS3 RBKS SACK1B TNRC6B CFAP69 PAPSS1 FGF18 SARNP MIMS2 CCL5 NLRC5 UGGT1 DGKI DENND4C HEATR6 TRABD2B PABPN1L CEP97 AMH NRCAM TRAPPC9 TBC1D16 PLXNC1 PARM1 AP5Z1 PGBD5 ATP1A2 REPS1 ICMT MVB12B NDUFS5 SUSD6 USP6 PPP1R10 SNX18 NEIL1 GRB2 FAM227A LYNX1 GORASP1 TK1 RAB8A KCNQ2 TOX GRIN2A METTL6 FOCAD AQP4 ZNF496 C18orf21 UPP2 RB1 PRRT4 MMRN1 PCDHB3 TMPRSS6 CBFA2T3 EXOC3L2 ZNF618 RASA3 THUMPD3 PLD2 CMAS ZNF891 SYNDIG1 SFRP4 TMOD1 ACO2 FMN1 SCN7A CARD9 MYO1H EVC2 HOXB3 NTNG2 OR51D1 FERRY3 CFHR5 GSK3B TBC1D10C ADGRB3 USH1C RBPMS2 IL12RB2 PIGB KIF9 HAPLN4 TMEM71 GZMM CCDC68 P2RX6 LHPP FAABTP SLCO3A1 TDRD5 INPP5D KCNJ12 COL5A2 EXT1 DNAH10 PGM1 CMIP KCNMB3 CELF1 CTNND2 DDX10 CABP1 PROC MAML3 ZUP1 NWD1 RAI1 CRPPA DSTYK PITHD1 ANKS1B KIRREL3 HECA ERICH3 MAPK1 MTUS1 CDR2 FGF9 RNF144B MDN1 TBR1 CAPZA1 GARIN6 GATA4 RSBN1 ZDHHC20 RGS20 SZRD1 CMSS1 HS3ST3A1 FAM168A APP SHROOM3 DDO PHTF2 HPSE2 BMP7 TLN2 CDC6 MSI2 HIC1 ATP10B PLCL2 KRTAP1-5 APBB2 ACOT7 ICAM4 OR11G2 EPHB2 SPATA6 SLC22A24 SEC24A CHN2 JAML TTC39A MIPEP TRIM72 LRRC20 CYP19A1 LBX2 MGST3 SPO11 LAMA1 ARID4A HSP90AB1 TMEM108 KCNJ6 BRDT CADPS2 CTIF RASSF3 BIN3 HAPLN3 COLGALT1 RAB3B CFAP77 INS-IGF2 LGR4 CFAP61 TSPAN9 DCD JPH1 VPS51 SPON1 ASH2L SMIM20 HCN1 JAG2 CCDC87 NCEH1 TNFRSF8 PNOC ST6GALNAC3 ALPK3 EZH2 PDE4C GRHL1 IL1RN ANAPC11 MACROH2A1 NLE1 HKDC1 DENND1B DSCC1 GALNT18 PDCL2 TPGS1 CTNNA3 CCSER1 ITPK1 CORO1B HERC3 THEM4 DYNC1H1 PPM1H H2AC16 GTPBP4 ETV4 VPS37C PITX1 SLC35F3 APBB3 RUNDC3A NID2 CDC20B TMEM168 NOXO1 SEC63 AAK1 KIAA1671
